Paper: PMC10358257
Source: Rummagene, which extracts columns of genes from supplementary tables. Genes are given as human symbols even where the study used another organism, and not in the table's order.

Column: CAM4-12-14387.pdf-3-receptors
Genes (5): ACKR3, CCR2, CCR4, CXCR2, CXCR3
